Paper: PMC9548164
Gene lists read by software from the paper's tables and supplementary files (Rummagene). Names were converted to human gene symbols, whatever the organism studied; row order is not kept.

Column: 13045_2022_1359_MOESM1_ESM.xlsx-Table_S3-Supplementary_Table_3_Sequences_of_primers_used_for_PCR_in_this_study
Caption: resection of the tissue storage buffer (Miltenyi) and washed in phosphate-buffered saline (PBS) containing **1**  Additional file 1. Supplementary Tables
Genes (16): CXCL10 SLC1A5 IL11 SLC38A4 SLC7A5 IL12A IL23A SLC38A5 SLC38A3 IL15 CXCL5 SLC6A14 IL6 CCL5 GAPDH SLC38A2
